Paper: PMC8267617
Gene lists read by software from the paper's tables and supplementary files (Rummagene). Names were converted to human gene symbols, whatever the organism studied; row order is not kept.

Column: ijms-22-06858.nxml--Olfactory_Receptors
Caption: TAS2R31, TAS2R38 and TAS2R45 were randomly selected to reach a total of 10 TAS2R (**Table 3**)  Selected olfactory receptors (OR) and taste receptors (TASR)Class IOR51A4OR51A7OR51E1OR52B6OR52E8OR52H1OR52K1OR52K2OR52L1OR52M1Class IIOR2D2OR2L13OR2T1OR2T33OR4F4OR5V1OR6F1OR10A2OR10G8OR11H1Taste ReceptorsType 1TAS1R1TAS1R2TAS1R3Type 2TAS2R1TAS2R4TAS2R5TAS2R10TAS2R13TAS2R14TAS2R31TAS2R38TAS2R45TAS2R50
Genes (32): OR2D2, TAS2R13, TAS2R1, OR11H1, OR10G8, TAS1R3, TAS2R4, OR52K1, TAS2R50, OR52M1, OR6F1, TAS2R45, TAS1R2, OR52E8, OR52H1, TAS2R31, TAS2R14, OR2T33, OR51E1, TAS2R38, OR51A4, OR5V1, TAS1R1, OR10A2, OR2T1, OR51A7, OR52L1, OR52K2, OR2L13, TAS2R10, OR52B6, TAS2R5
